Paper: PMC8931679
Gene lists read by software from the paper's tables and supplementary files (Rummagene). Names were converted to human gene symbols, whatever the organism studied; row order is not kept.

Column: Table1.XLSX-Sheet1-BAK1
Caption: Click here for additional data file
Genes (51): NOD1, SCAF11, GSDMB, NOD2, IL18, CASP9, GZMB, NLRP1, GSDMA, CHMP3, IRF1, CHMP2A, BAX, CYCS, CHMP4C, GZMA, IL1B, ELANE, CHMP7, PRKACA, PLCG1, CASP4, CHMP4B, TP63, NLRP3, CASP3, NLRC4, CHMP2B, CASP1, TNF, GSDME, TIRAP, CHMP6, TP53, NLRP2, CASP6, HMGB1, GPX4, IRF2, CASP5, GSDMD, NLRP7, AIM2, NLRP6, IL1A, GSDMC, PYCARD, CHMP4A, PJVK, CASP8, IL6

Column: fmolb-09-822503.nxml--Gene
Caption: the calculation of the risk score was performed by the following formula: Risk score=∑i=1n(Coefi∗Expi) (**Table 2**)  The corresponding coefficients of 9 PRGs in the risk modelGSDMCNOD2CHMP4ANLRP6CASP8SCAF11GPX4CHMP6CYCS
Genes (9): CYCS, CHMP6, NLRP6, SCAF11, GPX4, NOD2, GSDMC, CHMP4A, CASP8
